Paper: PMC4425456
Gene lists read by software from the paper's tables and supplementary files (Rummagene). Names were converted to human gene symbols, whatever the organism studied; row order is not kept.

Column: pone.0126475.s007.xlsx-Sheet1-ChIA-PET_interacting_genes
Caption: or several gene promoter(s) occupied by a RNAPII transcriptionally active complex in mES cells (**S5 Table**)  ChIA-PET interactions.(XLSX)  Click here for additional data file
Genes (221): JMJD1C, SALL1, EIF4A2, AKAP12, TSN, SYNGR1, RBPMS, UBTF, ISY1, GTF2F1, SFI1, KCNK5, TUBA1C, POP5, PHF21A, GLI2, JUP, TNFRSF9, ZC3H10, PCBP4, CACNA1A, NFIB, ENC1, JARID2, CPLX2, PAFAH2, USO1, ATP11B, GALE, SEPTIN7, NPHS1, H3C4, SGK1, RPL41, TUBB4B, PTGFRN, TOR3A, HSP90AA1, MYCN, SERP2, EPS15L1, TXNIP, UBE2D3, EPHA2, MMP17, AP1AR, PIPOX, H4C2, RDM1, COMMD5, H2BC14, SMG5, LEPROT, USPL1, HSP90AB1, SLC2A1, LRP1, NUB1, CENPV, MTA3, ING1, PRND, BRD1, GNE, ASXL1, TBX3, PRNP, KLF5, FAM117A, INHBB, ARRDC3, PIP4K2C, TSC22D1, UBE2M, NPM1, SLAIN2, TOR1AIP2, CCDC127, ANKRD50, FBXO36, PPP2R5C, H1-2, PRKCI, TTC39B, DDX39B, ARID1B, MSH6, RPL8, PML, GPX4, HNRNPF, NAV1, KCNQ1, ATP1B2, CCNE1, E2F1, DAZAP2, TEAD1, OTX2, RPS21, SOX2, PAQR8, CFL1, RACK1, GRAMD2A, CARTPT, SPG11, SGO1, TAF13, TACC3, RPSA, H2BC3, RPL3, KCNN2, HMG20A, TEX14, KLF10, UBB, GPC1, HNRNPA1, PCSK7, NUFIP2, FXR1, DLGAP3, TRIM59, POLR2A, EEF1A1, MYO1C, ETNK1, APLP1, JUND, VAC14, SPRY2, ESRRB, UBXN8, TWF2, SLC25A4, ARID4A, H2AC4, H3C2, DYRK3, ENAH, ETV5, CLPP, LDLRAD3, AGBL3, RIMKLB, NUDT4, DRC5, VARS1, STK38L, H2AC7, COPG1, PTMA, GTF2A1, NDEL1, ENOPH1, HSPB8, SOX15, TRIM71, H1-1, MED13L, RSPRY1, SCD5, RNF14, SLC39A14, TMEM183A, SULF2, ARPC5, TRMT1, KHSRP, TRIM28, GPR107, ARPP19, RBPMS2, ALKBH7, H4C4, MYO10, FEM1B, ADAM19, C12orf57, FNBP1, KLHL27, MYC, KMT5C, CELF6, AARS2, NR4A1, KLF13, HSPA8, IPMK, VASP, CAP1, NDFIP1, CCDC25, NPHP1, NEK9, RYBP, WNK1, IER5L, RIF1, TTI2, PSMG4, DNAJC6, PLPP1, AZIN1, JDP2, NR2C2AP, TRNAU1AP, LOXL1, CKLF, CAT, F2RL1, KMT2B, PURA, HNRNPR, SMTNL2, HSPBP1, RNF114, H3C10, TGDS
